Paper: PMC4924826
Gene lists read by software from the paper's tables and supplementary files (Rummagene). Names were converted to human gene symbols, whatever the organism studied; row order is not kept.

Column: pgen.1006129.s010.xlsx-Sheet1-Protein_1
Caption: protein identification by mass spectrometry. Forty-eight proteins were identified using highly stringent statistical filters (**S1 Table**)  MeCP2-interacting proteins identified by coIP-MS.(XLSX)  Click here for additional data file
Genes (13): PSIP1 SAP18 SMC1A NPM1 MATR3 SAFB2 SMC3 MBD2 TARDBP MBD3 PURA PRPF19 TMOD3
